Paper: PMC12738437
Gene lists read by software from the paper's tables and supplementary files (Rummagene). Names were converted to human gene symbols, whatever the organism studied; row order is not kept.

Column: 18_2025_5938_MOESM4_ESM.xlsx-Anticorrelated_with_DDO-Human_ENSG
Genes (121): ADCYAP1, ADRA2A, AFDN, AFF2, AFG3L2, AHNAK2, AP1M1, ARL4C, ATP2B4, ATP6AP1, BDNF, BEAN1, C1orf21, CA10, CABP1, CADPS, CCDC136, CCDC184, CDADC1, CELF6, CERK, CERS6, CHPF2, CXXC5, CYP26B1, DAAM1, DCBLD1, EFHD2, ELAVL4, ERGIC1, ETS2, FABP7, FAM13A, FBXW7, FITM2, FXYD6, GABBR2, GNAS, GPRIN1, GRIN3A, GSE1, HIF1AN, HIVEP1, HPCAL1, HS3ST1, HS3ST2, IFFO1, IGFBP3, IGSF21, IQSEC1, JAZF1, KCNJ3, KCNJ6, KCNJ8, KCNK12, KLF10, LRP8, LRRC2, MADD, MAGI1, MAN1C1, MCF2L, MEF2C, MEIS3, MSL3, MYCBP, NAP1L5, NCALD, NEUROD2, NMRK1, NR4A2, NRN1, NRXN1, NUDT4, NUDT4B, OXR1, PAK1, PDE1A, PIP5K1B, PKDCC, PKNOX2, PLAGL1, PLCXD3, PLS1, PPM1H, PRKAR2A, PTPN3, RERE, RGMB, RMC1, RNF182, RNPS1, RPP30, RPRM, RTN1, RTN4R, SEPTIN6, SEZ6L, SH2D3C, SHROOM3, SIDT1, SLC17A7, SLC41A3, SLC60A1, SMYD2, SNCB, SNRPB, SOCS5, ST3GAL1, STX1A, STX3, SYTL2, TMEM151B, TMEM163, TNFAIP1, TRIB3, TXNRD3, TYRP1, UBFD1, YPEL3, ZNF821

Column: 18_2025_5938_MOESM4_ESM.xlsx-Anticorrelated_with_DDO-Name
Genes (125): ADCYAP1, ADRA2A, AFDN, AFF2, AFG3L2, AHNAK2, AP1M1, ARL4C, ATP2B4, ATP6AP1, BDNF, BEAN1, C1orf21, CA10, CABP1, CADPS, CCDC136, CCDC184, CDADC1, CELF6, CERK, CERS6, CHPF2, CXXC5, CYP26B1, DAAM1, DCBLD1, EFHD2, ELAVL4, ERGIC1, ETS2, FABP7, FAM13A, FBXW7, FITM2, FXYD6, GABBR2, GALNT9, GNAS, GPRIN1, GRIN3A, GSE1, HIF1AN, HIVEP1, HPCAL1, HS3ST1, HS3ST2, IFFO1, IGFBP3, IGSF21, IQSEC1, JAZF1, KCNJ3, KCNJ6, KCNJ8, KCNK12, KLF10, LRP8, LRRC2, MADD, MAGI1, MAN1C1, MCF2L, MEF2C, MEIS3, MSL3, MYCBP, NAP1L5, NCALD, NEUROD2, NMRK1, NR4A2, NRN1, NRXN1, NUDT4, NUDT4B, OXR1, PAK1, PDE1A, PIP5K1B, PKDCC, PKNOX2, PLAGL1, PLCXD3, PLS1, PPM1H, PRKAR2A, PTPN3, RERE, RGMB, RMC1, RNF182, RNPS1, RPP30, RPRM, RTN1, RTN4R, SEPTIN6, SERPINF1, SEZ6L, SH2D3C, SHROOM3, SIDT1, SLC17A7, SLC41A3, SLC60A1, SMYD2, SNCB, SNRPB, SOCS5, ST3GAL1, STX1A, STX3, SYTL2, TMEM151B, TMEM163, TNFAIP1, TOLLIP, TRIB3, TXNRD3, TYRP1, UBE2QL1, UBFD1, YPEL3, ZNF821

Column: 18_2025_5938_MOESM4_ESM.xlsx-Coexpressed_with_DDO-Human_ENSG
Genes (57): ADCY5, ADISSP, ADORA2A, ANKMY1, AOAH, BATF, CA12, CALHM6, CCDC88C, CDIN1, CDK6, CDYL, CENPH, CHST11, CXCR2, DIAPH2, DOCK1, DRD2, FRMD4B, GAB3, GINS3, GNG7, H2BC10, H2BC17, H2BC4, H2BC6, H2BC7, H2BC8, H3C7, IL17RA, IVNS1ABP, KLHL13, KRAS, MME, NANOG, NFATC2, NQO1, NTN5, NTSR2, NUDT1, PDE10A, PDE1C, PNPLA4, PPP1R1A, PWWP2B, RBMS1, RGS9, SCN11A, SEPTIN1, SHISA3, SLC35D3, SOX3, SP110, SYNDIG1L, TEDDM1, TTBK2, TTC12

Column: 18_2025_5938_MOESM4_ESM.xlsx-Coexpressed_with_DDO-Name
Genes (61): ADCY5, ADISSP, ADORA2A, ANKMY1, AOAH, BATF, CA12, CALHM6, CCDC88C, CDIN1, CDK6, CDYL, CENPH, CHST11, CXCR2, DIAPH2, DLC1, DOCK1, DRD2, FRMD4B, GAB3, GINS3, GNG7, H2BC10, H2BC17, H2BC4, H2BC6, H2BC7, H2BC8, H3C7, IL17RA, IVNS1ABP, KLHL13, KRAS, LILRB2, MME, NANOG, NFATC2, NQO1, NTN5, NTSR2, NUDT1, PDE10A, PDE1C, PNPLA4, PPP1R1A, PTPRC, PWWP2B, RBMS1, RGS9, SCN11A, SEPTIN1, SHISA3, SLC35D3, SOX3, SP110, SYNDIG1L, TEDDM1, TRPM1, TTBK2, TTC12
